Source: Rummagene, which extracts columns of genes from supplementary tables. Genes are given as human symbols even where the study used another organism, and not in the table's order.

Genes (5): MCM2 MCM3 MCM4 MCM5 MCM6
Column: gkq422.nxml--Mutations
Caption: substitutions in the Walker B (DE→NQ, DENQ) and arginine finger (R→A, RA) motifs, respectively (**Table 1**)  Mcm mutants used in this studyMCM2MCM3MCM4MCM5MCM6

Paper: PMC2952866
